Paper: PMC11602615
Source: Rummagene, which extracts columns of genes from supplementary tables. Genes are given as human symbols even where the study used another organism, and not in the table's order.

Column: main.nxml-Table_1-Gene
Genes (14): AGMAT, ASPG, CCDC170, CYP2C18, EPRS1, FDX1, GCKR, GGH, GIGYF2, MORC4, RNF215, SERPINA7, SLC52A3, ZNF468

Column: mmc8.xlsx-Table_S7-Unnamed_7; mmc11.xlsx-Table_S10-Unnamed_5
Genes (33): AGMAT, AGXT2, APOA5, ASPG, ASS1, BHMT2, C16orf46, CCDC170, CDK12, CP, CYP2C18, CYP3A7-CYP3A51P, DHCR7, DHTKD1, EPRS1, FDX1, GADL1, GC, GCKR, GGH, GIGYF2, KLKB1, MORC4, PDE3B, PSMA4, RNF215, SERPINA7, SLC16A10, SLC52A3, STS, TMPRSS6, ZNF468, ZNF713

Column: mmc9.xlsx-Table_S8-Unnamed_3
Genes (17): AGMAT, AGXT2, ASPG, CCDC170, CDK12, CYP2C18, EPRS1, FDX1, GCKR, GGH, GIGYF2, MORC4, RNF215, SERPINA7, SLC52A3, STS, ZNF468

Column: mmc13.xlsx-Table_S12-Table_S12_Wald_ratio_estimates_for_pleiotropic_effects_derived_from_a_single_SNP_Related_to_Figure_4
Genes (10): APOA5, ASPG, CYP3A5, GGH, JMJD1C, KLKB1, MORC4, RADX, SERPINA7, ZNF713

Column: mmc16.xlsx-Table_S15-Unnamed_17
Genes (255): AARS1, ABO, ACAD10, ACADM, ACADVL, ADAMTS14, ADAMTS19, ADGRV1, ADH1A, ADH1B, AKAP12, AKR1D1, ALDH18A1, ALDH1A2, ALDH2, AOAH, APOE, ARG1, ARHGEF4, ARID5B, ARMC9, ARNT, ASGR1, ASS1, ATP2B1, ATRN, BAG3, BAZ2B, BCAT2, BIRC6, BTBD10, CADM2, CALCB, CAMK1D, CAPN1, CASR, CCDC102A, CCDC85A, CELSR2, CHRNB1, CLDN10, CLDN11, CLTCL1, CMIP, CNDP1, CNTN5, COL23A1, COPB1, CPS1, CTNNA2, CUX2, CYP19A1, CYP24A1, CYP2R1, CYP4F2, DHCR7, DHTKD1, DLGAP2, DLST, DNAH2, DOCK7, DOK7, DSG1, EBF2, EFNB3, EIF2B4, ELOC, EYA1, FAM135B, FBXL20, FCGRT, FDPS, FGD5, FIG4, FOXM1, FOXP1, FXR2, GALNT2, GATA4, GC, GCKR, GLDC, GLIS3, GLP2R, GML, GPC6, GPR139, GPR158, GRAMD1B, GYPE, HAL, HAUS6, HAVCR1, HNF1A, HNF4A, HS6ST3, HSD17B11, HSD17B12, HYKK, INPP5F, ITGA2, ITPR1, JAZF1, JMJD1C, KCNH1, KCNJ6, KIF13A, KLK10, KLK11, KLKB1, KPNB1, LDHC, LGR6, LMO1, LRRC20, MAP1A, MAT1A, MCM9, MED23, MEIOB, MFAP3, MICAL2, MIP, MLLT3, MPDU1, MTARC1, MTCL1, MTMR6, MTMR9, MYH16, MYO9B, NADK2, NADSYN1, NDRG2, NELL1, NKAIN2, NLRP12, NPAS2, NPFFR2, NPHS1, NR1H4, NRIP1, NRXN1, OPCML, OPRL1, PAH, PDE2A, PDE3B, PDILT, PEAK1, PFKFB2, PHGDH, PHTF2, PLA2G3, PLAGL1, PLEKHA7, PLOD1, POLR2A, POR, POU2F3, PPDPFL, PRMT6, PRMT7, PRODH, PSMA1, PSMA4, PSPH, PTPRM, RABGAP1, RBFOX1, RECQL4, REEP3, RER1, RGS12, RHOA, ROBO2, RP1, RPTOR, RRAS2, RTN4RL2, SEC23A, SERPINB11, SHBG, SHISA9, SIPA1L3, SLC16A10, SLC16A3, SLC16A9, SLC17A3, SLC1A3, SLC22A10, SLC22A11, SLC22A3, SLC24A2, SLC25A29, SLC25A37, SLC25A47, SLC2A4, SLC30A6, SLC43A1, SLC4A1AP, SLC4A4, SLC7A2, SLC7A6, SLCO1B1, SMOC1, SOX6, SPESP1, SPON1, SPPL2A, SPRYD4, SRGAP3, STAP2, STIM1, STMP1, SULT2A1, SYCE2, SYN3, TAFA4, TANC1, TBL2, TBX18, TCTN3, TFDP2, TGFB2, THADA, THOP1, TM6SF2, TNFAIP8, TP53, TRDN, TRIM4, TST, TTC27, TTC28, TTR, UGT2B11, UGT2B7, UNC5C, VIL1, VIPR2, VTA1, WDR76, WRAP53, XDH, ZAN, ZCCHC7, ZCWPW1, ZFPM1, ZKSCAN5, ZNF362, ZNF439, ZNF675, ZNF799, ZPR1

Column: mmc16.xlsx-Table_S15-Unnamed_18
Genes (85): ABO, ADAMTS3, ADCY9, AGFG2, APOC1, APOE, ATP13A5, BAIAP2L1, BCAS1, BIRC6, C16orf46, C18orf63, C1orf94, CCDC181, CCDC91, CEP162, COL22A1, CP, CTDSP1, CYP3A7, DCAF12, EFNB3, EGR2, ELAC2, ELAVL2, FGF9, FHL2, FOXL1, FRMD1, FZD10, FZD9, GBE1, GC, GCKR, GNPDA1, GPR78, GYPB, HBS1L, HERPUD1, HGFAC, HNF4G, KLF1, LCORL, MPST, MVB12B, NHLRC2, NLRC4, OR4K5, PLRG1, PRDM5, RBX1, RP1L1, RRAS2, S100A11, S1PR1, SERPINA6, SHBG, SHH, SLC22A8, SLC4A4, SLC5A12, SLC5A8, SLC7A9, SLIT2, SMARCA4, SP4, SPRR2F, SPRR2G, SRD5A2, STYK1, SULT2A1, TDRD15, TEX29, TGFBR2, TMEM132B, TMEM151A, TRIB1, TRPS1, TTC8, UGT2B15, VRK1, WIPI1, ZC3H7A, ZNF280D, ZNF675

Column: mmc16.xlsx-Table_S15-Unnamed_19
Genes (80): ADRB1, AJAP1, APOC1, ATP13A4, ATP1B2, BAZ1B, BSPH1, CD248, CD38, CDO1, CEP89, CETP, CGB2, COPB1, CYB5A, CYP24A1, CYP3A4, DAPK1, DHCR7, DNAH11, DNAH2, DOK7, EFR3A, EPHA4, FAM135B, FAR2, FGB, FIBIN, GADL1, GC, GCDH, GCSH, GYPA, HMX1, HRH2, HTR1B, IZUMO3, KCNK9, KCTD17, KIT, LDLR, LELP1, LOC124906010, MARVELD3, MON1B, MYB, MYOM1, NDFIP1, NDNF, NOCT, NPFFR2, OR4K1, PACRGL, PBX1, PCGF5, PIWIL1, PKHD1, PRKAR1A, SLC19A2, SLC6A19, SNX4, SPATA31F3, SPATA31H1, SPON1, SRL, TBX18, TMC5, TMEM100, TMEM92, TNFSF12, TSKU, TTC27, UBAP1, USP3, UTP20, VIL1, WDR72, YBX3, YIPF4, ZNF681

Column: mmc16.xlsx-Table_S15-Unnamed_20
Genes (254): AARS1, ABO, ACAD10, ACADM, ACADVL, ADAMTS14, ADAMTS19, ADGRV1, ADH1A, ADH1B, AKAP12, AKR1D1, ALDH18A1, ALDH1A2, ALDH2, AOAH, APOE, ARG1, ARHGEF4, ARID5B, ARMC9, ARNT, ASGR1, ASS1, ATP2B1, ATRN, BAG3, BAZ2B, BCAT2, BIRC6, BTBD10, CADM2, CALCB, CAMK1D, CAPN1, CASR, CCDC102A, CCDC85A, CELSR2, CHRNB1, CLDN10, CLDN11, CLTCL1, CMIP, CNDP1, CNTN5, COL23A1, COPB1, CPS1, CTNNA2, CUX2, CYP19A1, CYP24A1, CYP2R1, CYP4F2, DHCR7, DHTKD1, DLGAP2, DLST, DNAH2, DOCK7, DOK7, DSG1, EBF2, EFNB3, EIF2B4, ELOC, EYA1, FAM135B, FBXL20, FCGRT, FDPS, FGD5, FIG4, FOXM1, FOXP1, FXR2, GALNT2, GC, GCKR, GLDC, GLIS3, GLP2R, GML, GPC6, GPR139, GPR158, GRAMD1B, GYPE, HAL, HAUS6, HAVCR1, HNF1A, HNF4A, HS6ST3, HSD17B11, HSD17B12, HYKK, INPP5F, ITGA2, ITPR1, JAZF1, JMJD1C, KCNH1, KCNJ6, KIF13A, KLK10, KLK11, KLKB1, KPNB1, LDHC, LGR6, LMO1, LRRC20, MAP1A, MAT1A, MCM9, MED23, MEIOB, MFAP3, MICAL2, MIP, MLLT3, MPDU1, MTARC1, MTCL1, MTMR6, MTMR9, MYH16, MYO9B, NADK2, NADSYN1, NDRG2, NELL1, NKAIN2, NLRP12, NPAS2, NPFFR2, NPHS1, NR1H4, NRIP1, NRXN1, OPCML, OPRL1, PAH, PDE2A, PDE3B, PDILT, PEAK1, PFKFB2, PHGDH, PHTF2, PLA2G3, PLAGL1, PLEKHA7, PLOD1, POLR2A, POR, POU2F3, PPDPFL, PRMT6, PRMT7, PRODH, PSMA1, PSMA4, PSPH, PTPRM, RABGAP1, RBFOX1, RECQL4, REEP3, RER1, RGS12, RHOA, ROBO2, RP1, RPTOR, RRAS2, RTN4RL2, SEC23A, SERPINB11, SHBG, SHISA9, SIPA1L3, SLC16A10, SLC16A3, SLC16A9, SLC17A3, SLC1A3, SLC22A10, SLC22A11, SLC22A3, SLC24A2, SLC25A29, SLC25A37, SLC25A47, SLC2A4, SLC30A6, SLC43A1, SLC4A1AP, SLC4A4, SLC7A2, SLC7A6, SLCO1B1, SMOC1, SOX6, SPESP1, SPON1, SPPL2A, SPRYD4, SRGAP3, STAP2, STIM1, STMP1, SULT2A1, SYCE2, SYN3, TAFA4, TANC1, TBL2, TBX18, TCTN3, TFDP2, TGFB2, THADA, THOP1, TM6SF2, TNFAIP8, TP53, TRDN, TRIM4, TST, TTC27, TTC28, TTR, UGT2B11, UGT2B7, UNC5C, VIL1, VIPR2, VTA1, WDR76, WRAP53, XDH, ZAN, ZCCHC7, ZCWPW1, ZFPM1, ZKSCAN5, ZNF362, ZNF439, ZNF675, ZNF799, ZPR1

Column: mmc16.xlsx-Table_S15-Unnamed_44
Genes (108): ABO, ACADM, ADAMTS14, ADGRV1, AKR1D1, ALDH18A1, AOAH, ARNT, C16orf46, CAMK1D, CASR, CELSR2, CHRNB1, CLDN10, CMIP, CNTN5, CP, CPS1, CRNN, CTDSP1, CYP11B2, CYP19A1, CYP4F2, DCAF12, DGKD, DLST, DSG1, EBF2, FGB, FOXO6, GATA4, GC, GCKR, GLDC, GPR158, GPR22, HAL, HGFAC, HMG20A, HNF1A, HS6ST3, JAZF1, KCTD17, KIF13A, KLKB1, KNG1, KPNB1, LDHC, LGR6, LRRC20, MAT1A, MED23, MEIOB, MLLT3, MPDU1, MTARC1, MTMR6, MTMR9, NKAIN2, NPAS2, OPCML, PAH, PDE3B, PFKFB2, PHGDH, PHTF2, PLOD1, PPDPFL, PRKAR1A, RECQL4, REEP3, RGS12, RPTOR, RTN4RL2, SERPINB11, SIPA1L3, SLC16A10, SLC17A3, SLC22A3, SLC25A47, SLC38A4, SLC43A1, SLC7A6, SLC7A9, SLCO1B1, SMC2, SNX4, SOX7, SPON1, STAP2, STIM1, TAFA4, TBX18, TCTN3, TFDP2, THOP1, TM6SF2, TMEM100, TNFSF12-TNFSF13, TNFSF13, TTC27, TTC28, UGT1A4, VIL1, WDR76, ZCCHC7, ZFPM1, ZNF362
